Gene lists read by software from the paper's tables and supplementary files (Rummagene). Names were converted to human gene symbols, whatever the organism studied; row order is not kept.

Genes (335): GATA3, PDYN, KCNJ6, RPRM, LPAR6, MMAA, CTBS, NCCRP1, NFE2L3, SOX21, KCNK12, NRP1, RAI2, MAFB, NCAN, NCR3LG1, ZNF467, SGK1, IGFBP4, LIX1, GOLGA6C, CACNB3, NEK5, SIX3, STOM, DSG3, DUSP8, LRRTM1, BARHL1, DACT1, FRAT1, ZDHHC22, PTPRB, GRAMD2A, KCNJ10, PHLDA1, FGFR3, ALPG, AK4, TMEM54, WFIKKN2, FOXL2NB, KCNN2, GLTP, DRD3, PIEZO2, LOC728743, SHB, EPOP, USP3, TRIB3, CLIC5, SLC22A3, GREB1L, PLAAT4, GRPR, MAP2K6, ITPR2, FGF8, EGLN3, DLX6, LHX5, CPLX3, JDP2, FAT3, MT1M, TNFRSF19, PKDCC, ADAMTSL5, PTH1R, ADARB2, SEMA4A, SLC6A9, NBPF15, SLC16A12, FOXJ1, MT1H, ATF5, PODN, MYO3B, FEZF1, WNT4, WNT5B, SCN4A, CNR1, IL11, H1-0, SERPINB9, LRP2, COCH, DUSP6, ID1, AKNA, VSNL1, ASMTL, LIMCH1, MCTP2, GNA14, PPP1R1B, SEZ6L, HMX3, LGALS12, PRDM14, MBNL3, MT2A, ACSM1, DRD4, NGF, SLC4A7, HHIP, EMX1, VWC2, SDK2, GOLGA6A, EDNRB, CLU, BTN3A2, VWF, DPF1, SMIM10L2A, GABRP, CEBPB, NPR1, LMO3, MT1E, MT1F, ARHGAP6, ERG, NPAS1, CYP26A1, DPEP1, INKA2, CYTL1, BCHE, CXCR2, VIM, CAMK2N1, RHOH, LAMP3, SLC30A2, TMEM132B, FEZ1, ADAMTS9, TTYH2, ALDH1A1, DGKB, ETV5, ASS1, RHBDL3, CNTNAP3, GREM1, CLDN11, HGF, INHBE, PLAAT5, FAIM2, ANTXR2, KLF4, SPTSSB, BGN, PLA2G4C, AFF3, ACTC1, COX6B2, LMO1, DLK1, CR1L, HRK, GPC3, ARRB1, PCDH8, OLIG1, TTYH1, CCBE1, ATP10B, FAM167A, ZNF483, SFRP2, COL13A1, MPZL2, KCNE4, PRKCH, PTCHD4, SLC39A8, MAGEB17, MT1G, HTR7, DGAT2, HPCAL4, SLC38A3, DLL3, CYP46A1, MYORG, THRB, SYNM, CHAC1, TRIB2, PLEKHB1, RNASE4, DRD2, CRLF1, SULF1, GRIA4, STMN2, PTPRE, ITGAM, TRPC6, GRIK2, KIAA0825, HMCN1, AIRE, C1orf21, APLNR, GDPD2, TMT1A, THY1, CD48, BMP4, A2M, DDIT4, MMP16, BEST1, CHRNA6, FMN1, DNAH5, CDH9, CAVIN3, MT1X, TMEM74, CEND1, TFAP2A, ERAP2, CXCL3, KCNG3, SHC2, FST, FAM20A, LITAF, CD1D, BIK, LMX1B, DMBX1, NEBL, P2RY1, IRX1, PLXNA4, SLIT2, FRZB, SPRY4, THSD7A, OTX2, CXXC4, NEGR1, IRX5, HAS3, ADRA1D, C6orf141, FRAT2, KCNJ2, INPP4B, CYP26C1, DCLK3, IL17RD, SCUBE3, DPYSL5, LAMA4, FLRT3, LUZP2, LRATD1, EPHA4, CRABP2, SLC5A7, DLX5, APC2, FZD5, CACNA2D4, ADGRD1, ENC1, AKAP7, SHC3, KCNQ5, APLN, CELF3, ID4, SYN3, PTPRZ1, SLC22A23, BRINP2, EYA2, HESX1, UPP1, MAGEA4, TRPA1, IRX3, ABHD12B, CRISPLD2, ZSCAN2, DUSP4, KDR, TMEM26, GOLGA6D, TRPC4, PNCK, TMEM114, PCDH7, FOXI3, C7orf57, PDE11A, TTC9, SLC5A4, FZD8, ZFP36L2, SAMD11, IQGAP2, HES3, CCDC141, OLFML3, ARHGAP40, TMEM88, LAYN, EDN1, MTCL1, SEMG1, SLITRK2, HS3ST1, OLIG3, CITED2, GARIN1B, TEX22, ONECUT1, LHX4, PAMR1, CDH6, CHGA, PHLDB2
Column: mmc2.xlsx-DEGs_iPSCs-Unnamed_1
Caption: <0.00124 corresponding to 0.05 in adjusted p value (pink dash horizontal line). See also **Table S1**  Table S1. DEGs and GO lists, related to Figure 1

Genes (839): SHANK2, LY6G5C, IL4R, SPON2, FGF11, UNC80, MTTP, ADGRF3, ABCD2, RASSF10, CHST7, HTRA1, TMEM108, ANO2, LINGO1, H2AC15, SHFL, SLITRK2, NXPH4, WIF1, GPR50, RD3, LAMB1, PDE3A, MOXD1, CYP2S1, SLC17A6, EN1, LRRC10B, ZIC1, MYADML2, MYH7, SDC1, WNT9B, RUNDC3A, INPP1, ATF3, GPRC5C, MYC, L1TD1, LRIG1, STS, BMP4, PACS1, MGAT5B, QPCT, SMIM5, VAX1, FZD5, FGF17, ZSCAN10, BLACAT1, SAMD5, TENM4, GSN, GRIN3A, ST18, PLXND1, SNAI1, DOK5, SLC16A3, FAP, NEUROD1, TOX2, PPARGC1A, PLTP, PVALB, LGI2, FOXA3, CDON, SLC7A10, C11orf87, RELN, TNNT1, EYA1, TCTA, IFIT1, ACTL6B, NR3C1, INSM1, FFAR4, ZHX2, CNTNAP4, KCNS3, CST2, FDPS, HLA-C, EPHA7, ADTRP, KCNB2, RAI2, PPM1H, QRICH2, KCNK6, SHISA9, KLK10, COL6A2, CA3, ONECUT1, CAV1, PITX2, SLC13A3, SERTAD4, LGR6, CNR1, LAMB2, DGKG, CTNND2, TMEM74B, PADI3, PODN, MAB21L2, FAR2, COCH, EPHA5, F11R, KCNC2, MEF2C, WNT5A, GABBR2, COL9A3, IRX3, EVX1, LRRTM3, ADCYAP1R1, NCCRP1, RHOBTB2, BAIAP2, FOXD1, LMAN1, NPY2R, SIX2, FGFR4, SPRY2, PEX2, DMBX1, CAV2, SRGAP3, QRFPR, POU3F4, IPO13, SFXN5, TEX2, CADPS, BHLHE40, INA, HAS1, ANKRD37, PLEKHB1, BRINP2, NMNAT2, PALD1, IRX2, FABP7, SNCA, SCN1B, SPATS2L, MYOD1, NEBL, N4BP3, ARHGEF19, CCL2, NDP, VEPH1, BAALC, ZFHX3, NAV3, RGS7, FAM216A, EFNA1, SRCIN1, CNKSR2, HAS2, FGF8, HAPLN1, ADAMTS16, IGFBP3, TJP3, HOPX, ARSF, MFNG, GCNT2, LZTS1, SMTNL2, SCRT1, GRIK3, KLHL1, ALDH1A1, ELN, DLGAP2, HTRA3, GPRIN3, SCUBE1, CA2, DLK1, PCK2, CCDC3, PKNOX2, DUSP4, SPRED3, ABTB3, INSYN1, CELF3, LMOD1, SLC51A, NTF3, ENKUR, FGFR2, WDR45B, AK4, ABLIM2, LY6H, HK2, DCC, MDGA1, DHFR2, MTFP1, VPS37D, CAMK2A, ADORA1, CX3CL1, B3GALT2, ADRA2B, BOC, FGFBP3, DLL3, SBK3, EFNA3, UPK1A, WFDC1, SMCO4, ADA, FDFT1, TOR4A, SEMA5A, PRDM12, DIO3, SLC7A8, NHLH2, CYP4F22, CFAP184, HILPDA, MX2, NEFM, MEST, MAP3K15, EBF2, FAM110B, ENC1, NSUN7, LYPD1, REEP1, SNPH, AHR, DOK1, SYT4, FGFR3, CHI3L1, STK39, OPCML, HSF4, PRDM6, PLD1, ISLR2, SOX21, STXBP1, ST6GALNAC5, SEMA3C, FREM1, RSPO3, PTCHD1, EVI5L, SYNE1, CMKLR1, RABGAP1L, CYP26B1, SH2D5, PAQR9, HAPLN3, ST6GAL2, STAC, OGDHL, RAX, SPRY4, GALNT15, PCYT1B, FILIP1, FZD8, ARSD, PLA2G3, HRH2, ATL3, COL13A1, ADAMTS2, BMF, SLC32A1, ADAMTS5, FUT1, MAPT, WNT1, CSMD2, EYA4, CNTN2, PDE1C, LCTL, NR4A1, PRSS8, TKTL1, S100B, NUAK1, NFASC, GRTP1, BFSP1, VTN, ETV5, PRKCA, MICA, BARX1, CNGA3, SLIT3, MATK, IMPG2, MXI1, SLC25A30, CDH6, IGDCC3, MYBPC2, FOXH1, MMP14, P3H2, RUMY2, MIMS2, DISP3, CLDN10, LTBP4, VCAN, CPLX2, GRID1, KCNA1, TMC5, CLDN6, POU3F3, EFHD2, RAB11FIP5, TIPE1, STOX1, CCDC184, ST6GALNAC6, CFAP58, DDIT4, MYT1, PDLIM3, F12, AMPD3, RFX4, WSCD1, ZNF385B, SLIT2, NTN4, CALCB, SPAG1, TMEM252, PHLDA1, HOMER2, INSIG2, PLCXD3, CACNG2, SMIM18, IRF4, LRRC17, NIBAN2, SCRT2, SLC30A10, ST7L, PHACTR3, GADL1, SYP, RGS9BP, DMRTA1, GDF6, TSPO, ST8SIA1, GLI3, NTRK3, DDB2, EGFLAM, CLEC19A, PDE2A, HRH3, SCUBE3, CHST6, CDH23, ACTN3, ADGRG5, PLLP, ZIC4, LYN, APLN, AMHR2, DLX3, PNP, NEFL, MPPED1, GALNT14, RUNX1T1, SLC8A3, ADCY8, SLC22A23, GNG3, DPPA4, HTR2C, LRFN5, STC1, NHLH1, SLC2A3, LHFPL3, LAMA4, HESX1, SYT17, NCAM1, ELOVL7, GRIA2, CERCAM, SOX11, GALNTL6, WNT7A, FOXQ1, PDGFRL, PRSS23, FBLN1, TLE3, CXCL14, SCARA3, AIPL1, NALCN, GPI, EFNA5, CACNG4, EPB41L4B, CA9, WNT4, TNFSF9, CACNA2D1, INSIG1, SMG6, MAGEL2, MSX1, KLHL14, KCNK12, SNCG, SPMIP5, VIPR2, ETV4, SLC22A6, DIPK1C, MAFF, SLC38A7, TMEM154, MYO16, RELL2, HHIPL1, SYT7, SLC15A3, CBLC, TMEM225B, CFAP47, SRRM4, NEURL1B, LDLR, FGF23, OLFM3, PCOLCE2, FBLIM1, P2RX3, VRTN, ASIC4, BSN, FJX1, CLN8, MEIOC, CREG2, ETS2, SLC27A4, NEUROG1, ITGB5, MAN2B2, CLDN4, ANPEP, LEF1, LMO4, SMAD2, GALNT16, CHRNA4, PKNOX1, CACNA1S, SLC6A1, TSHZ1, IL17RD, LHX1, KCNJ9, SP6, TRPV4, RHOH, ABCA13, MEOX1, PHLDA2, DSP, PLXDC1, SUSD2, PPP2R2B, PLEKHF1, SCN3A, MPPED2, LGSN, RDH10, OLFM1, SLC12A4, JAKMIP1, MAP6, DACT2, C2CD2, LPL, NACC2, TP53INP2, MTSS1, CDH17, LDAF1, OLFML2A, ARHGAP29, RAP1GAP, KIRREL3, IRX6, OPRK1, SNTG1, ISM1, PERP, SAT1, NTRK1, MADCAM1, SERTM2, ICAM1, C14orf39, GNAO1, FEZ1, MNS1, ZNF365, NCDN, AMER3, UNC5C, IQCE, ADM, TNFRSF19, ARAP3, PROSER2, ESPN, ZFHX4, SLC8A2, GFRA2, SIX6, CCSER1, TMEM92, KCNF1, ATF6B, TESMIN, C1orf198, WNT3A, BAIAP2L1, REM2, PAG1, INSM2, ELAVL3, PARM1, MB, CAPN6, CDH3, PCSK1N, AKAP7, RET, PAX7, SP5, FBXO2, TESC, MYBPH, LRRC7, DUSP9, GREM2, FGF10, ADCYAP1, CYP1B1, NKD1, CNPY1, PON2, WSCD2, OPN1SW, EFEMP1, CPZ, KCNIP3, FOXG1, SHISAL2B, PPP2R2C, CCDC85C, MYO3B, C8orf34, GDF15, ADGRE2, C11orf96, C1orf115, MAB21L1, JPH4, ANGPT2, CPNE4, LGALSL, KCNQ4, ZNF385D, SLC39A8, HLA-B, PANX2, PPP1R14C, GDPD2, SVOP, PAMR1, SYNGR3, ADAMTS17, TNC, PROM1, PGM5, SLCO4C1, TRIM26, ADAMTS18, SCUBE2, NRP1, KIF2C, BHMT, EBF3, KREMEN1, IGSF1, SLC16A10, MYOF, RYR2, DRD2, ACSL1, TRIP10, FBLN2, HSD17B2, GPER1, EBF1, SCRG1, P4HA1, DDN, SCNN1A, FAM13C, STC2, BCL6B, PYGL, GPA33, PTPN3, COL3A1, PLK2, SEL1L3, HS3ST3A1, PLEKHA6, SCG3, PRKCD, SUSD3, TENM2, TPST2, EHD2, BNIP3, IRX5, LHX2, RGS17, CLEC18A, IL11, AXIN2, GRM1, TNFAIP2, DUSP26, MAGEA4, TRPC5OS, VAT1L, TINCR, PLAU, AMER2, SLIT1, ARHGAP6, SH3RF3, MAST4, FNDC9, RBFOX1, CNRIP1, TRPV3, CACNG7, DPF3, NRG1, RARG, LDHA, RASGEF1B, NOXO1, SPRY1, RAB33A, SPINT2, EPPK1, ATP2C2, LMX1B, MAP1A, GRM4, NGEF, ITPKB, SIT1, KCTD1, LHX9, PON1, SLITRK3, TRABD2B, PCDH9, WNT2B, GLYATL1, MMRN1, NEK11, HPCAL1, SNX24, FOXJ1, FAM181B, NPC1, ZIC3, CHST9, BHLHE22, JPH2, CARD10, ARID3C, HMOX1, SMIM24, HOATZ, ARHGAP24, NAT16, ABAT, AJAP1, GPR22, NEURL1, ONECUT2, GGN, PRRT4, VSIG1, AGBL1, CLDN1, ACOXL, HRC, UGT3A1, WFIKKN1, HES7, FBLL1, SMOC1, GRB7, ORM1, MAPK8IP2, CCDC80, NTRK2, SHISA2, IFITM1, IGFBPL1, SIX3, TJP2, RNF125, KLHL35, IRX1, HECW1, DOCK8, FEZF1, LOXL3, GEM, MID1, PDE4B, PRSS35, ORM2, CORIN, STAC2, SOX1, ADPRH, CHN2, ASIC1, SV2C, ELF3, RAB37, OTX1, BMP2, TAFA4, RFPL2, MANEAL, SERTM1, PFKFB4, TGFBI, ASCL1, RNASE4, FRZB, ALDOA, SIM2, MYH11, TERT, LRRN3, CD300A, MAPK10, SIPA1L2, KCNK10, APCDD1, NRG2, MICB, IP6K3, CCNJL, SEMA6B, TAOK3, ALDOC, SYT5, EMID1, GPRIN2, MYCL, FGF13, RTL1, KIF26A, VEGFA, FLVCR2, SYT6, DUSP6, RIPK1, ELFN2, EQTN, COLEC12, DNAI4, PLCD1, NDST3, PNRC1, GLRX2, ERBB4, SYNPR, ARHGAP9, APOB, CDH18, NR2F1, CAPN9, PTPRH
Column: mmc2.xlsx-DEGs_EBs-Unnamed_1
Caption: <0.00124 corresponding to 0.05 in adjusted p value (pink dash horizontal line). See also **Table S1**  Table S1. DEGs and GO lists, related to Figure 1

Paper: PMC9499998
